Paper: PMC3641020
Source: Rummagene, which extracts columns of genes from supplementary tables. Genes are given as human symbols even where the study used another organism, and not in the table's order.

Column: 1752-0509-7-32.nxml--Symbol
Caption: large BC nodes nor seed proteins, 60 seed proteins, 20 large BC nodes and **7**  The list of top 27 BC nodes in the subnetwork consisting of candidate genes mainlyTNFCOMTTGFBR2NPYPTHINSAGTTRPV5ACE2AKT1GNAQHSD11B2KCNJ1
Genes (14): CACNA2D1, CALM1, CAT, CYP2E1, GRK4, HIF1A, IFNG, KNG1, NOS3, POMC, PTGER3, REN, SIRT1, TGFB1

Column: 1752-0509-7-32.nxml--Symbol_1
Genes (13): ACE2, AGT, AKT1, COMT, GNAQ, HSD11B2, INS, KCNJ1, NPY, PTH, TGFBR2, TNF, TRPV5
